Gene lists read by software from the paper's tables and supplementary files (Rummagene). Names were converted to human gene symbols, whatever the organism studied; row order is not kept.

Genes (2095): C1QB, ALDH5A1, SMARCAD1, TRAPPC10, CFAP46, WDR82, EDN1, SYDE2, TMEM100, PTPRC, SLC17A3, PFKM, DLG3, TGFB3, WNT6, ERBB4, APH1B, KIAA1549L, PDZK1, HTRA2, ATP5F1A, ASCL1, AKAP8L, CEP78, KLF6, MAGI2, ATP6V1C1, NDRG1, PRSS55, GATA4, ACD, GNG2, FSTL3, ADPRH, TRPM2, LAT, MAP3K8, DCLK1, RCOR2, NCK1, ENPEP, RFC5, WNT4, INHBA, MMP13, DDR1, C8B, APLP2, GFI1, ACOT8, PSMD1, PRKCA, FCRL5, FGF10, FOXL2, SLC8A1, CD207, PLCG2, GAL3ST1, ADCY1, CXCL1, CXCL12, CYP3A43, SUMO1, ABCD4, TREML1, MCCC1, MAD2L2, ACSL5, RNF207, DNAJC3, RIMS2, KIF13B, CDK4, SEMA6D, SNRNP48, COX15, CERS4, ITGB1, MKKS, TICAM2, ALDH1A2, CHRM3, HNRNPU, CRYAB, SRC, IFNA4, CALM2, PLAU, SIN3A, MYO7A, STX17, CDC42EP3, CNOT1, RASD2, STAT6, UBA52, NYX, GPC6, ARHGAP8, HEXD, EIF1, RGN, PLCB1, NOS1AP, NUP98, BCL2L10, PPP4R4, AVPR1A, KLRC2, WDR75, SLC1A3, MBD4, INPP5J, REST, FURIN, CYP7A1, HAVCR1, RPS25, USP7, APC, HNRNPK, WIPF2, CATSPERG, CDC26, PTGER4, CEBPB, TSEN34, PDE6G, FADD, MRPL51, MYH15, POM121C, GATA2, RAD23A, SLC35A3, SMARCA4, PIK3AP1, MAPK1, QDPR, COL22A1, MRPS27, HSPB1, PPP1CC, MIDEAS, TMOD3, CKLF, PTGIS, SYT12, OR1L1, RAC1, PLEK, TP53BP2, MADD, ASIC2, IL36R, GAPDH, CIMAP2, HLX, KLF2, MAP2K1, DFFB, LRIG3, HEPH, TTN, SERINC4, GJB5, MYO1C, CATSPER2, OR51S1, PRDM4, GSTK1, PLA2G4A, ELOA, PYDC1, KIF22, VAX2, PYGO1, GDI1, MRPL30, ACER3, COL24A1, ARHGEF9, CASP1, KIRREL3, LSM1, AXL, SGSM3, S100A9, MYC, TRAF4, PTPN1, CD3D, DCAF12, NDUFS5, RGCC, SLC3A1, PIK3CD, BBS2, FGF19, AURKB, CD44, CLP1, DNAJB6, GSR, SNRPB, CPB2, PLK1, MEF2C, RPLP2, SC5D, CCL8, H1-10, EGFR, RAB20, FGF12, TBC1D13, RPS20, DSTN, TCF3, GJA5, KATNB1, ALX3, KCNA7, GJA1, ABCC4, CIB1, NECTIN1, PRKCH, CALM3, CDKN2A, SEMA4D, ZFAND5, DRD2, CYLD, GRIN3B, PSMA3, TRUB1, MAP2K7, SLC12A9, AKR1C3, ERG, SCN3B, CLCN6, C5, PINX1, RIC1, FBXO31, AAMP, CCM2L, ENTPD5, KLHL26, PROK2, PARK7, KDR, ARHGEF5, LIN7C, POU4F2, EZR, RASL11B, GAD1, AGO2, ZPR1, COMMD1, OTOG, RAMP1, FCER1A, PDE1A, CGRRF1, RPL23, LRP6, CACFD1, PPP5C, PRPF38A, TCERG1, STOML2, FOXA2, DDX3X, SCARB2, ATP5F1D, KCNAB1, GAS6, GTF2H3, ARHGEF12, RFWD3, KRT25, CCNK, GRB2, LMAN2L, HSPH1, PLIN5, SYT1, CAV1, FABP7, CRP, PKD2L1, RPL17, LTC4S, ILK, PSMD13, ZNF473, SLC25A12, KCNJ15, EHD1, PAFAH1B1, ST6GALNAC2, ADRB3, ID4, RDX, GNG5, NTSR1, MAPK8IP3, TFAP2B, ATF2, SMAGP, CDK7, NLRX1, SBNO2, RAB4A, CEP57L1, MRPL16, GPI, MAPK3, H6PD, PTGDR2, IGF1, S100B, RABGEF1, PPIB, ST6GAL1, IHH, SKP1, PTBP1, ITGB8, NSMAF, SYT6, LINGO1, SMPD3, BICD2, CHMP2B, PRC1, CD109, VDR, CYP2C9, ADRB1, TJAP1, POLR2C, BTN2A2, CYP1A2, G6PC3, SYTL2, MEX3B, F12, PAK1, RAB7B, IGFBP3, NTMT1, ELP1, ZNF622, BDNF, DAG1, VPS36, CATSPER4, ZNF425, MTMR2, NUP153, TCN2, SLC37A3, PRKN, YWHAB, REP15, ACTR2, EFNA1, RACK1, TRMT11, CASP9, CHRNA5, BCL2, SDAD1, AVP, WTAP, SATB1, FOXN4, L2HGDH, JAK1, PFKFB2, PLPP1, NOTCH1, STATH, HEY1, LRP11, ITGA5, FOXO3, AOAH, AKT1, SERPINA12, RPL28, ATF4, CMPK1, WWP1, PSMB8, DTWD2, PTCRA, HAND1, TRAF3, ABCC3, ATP5F1C, BMP10, RBM15, SLC8B1, VWF, JAM2, SPN, TNIP1, MAL2, KCNJ8, C2CD4A, OXA1L, PSMB9, DIS3L, FGF9, SLC37A4, TPI1, PIPOX, STARD13, SPOP, KMO, PARP10, HUS1B, STK11, CALB1, BAD, PEMT, MYO5A, EGF, MFAP1, PAWR, CCDC40, ABITRAM, CRYL1, CXXC1, PPBP, CD28, LEMD3, THRA, CIDEA, MRPL57, KCNMB1, OR8U3, NKX6-2, CCND1, UNC13B, ZCCHC12, SLC27A1, KCNA5, CDK5, RPL19, POLR1E, FBXW11, ANXA2, RAD54B, DACH1, GNPTAB, CEP43, CDC6, HOXB5, MTRF1L, PSMB7, RAB9A, RNF4, FZD5, STAB2, PLCG1, HOXB9, SSTR1, DNAH10, ATG9B, VCL, KLHL12, CD34, DDX23, GNMT, PLCB3, DLG1, PPL, NUP43, ART1, OR10W1, ADAMTS3, IRAK4, CASP3, PYCARD, IFNA5, TATDN1, PDE4B, FOSL1, FGD2, TCTN1, ADORA2B, BMP4, PCBP2, FGF16, PSMB5, CARD10, DDX21, PFKFB3, SPHK1, PLK4, PADI1, PRKCQ, SLC35A1, ATRAID, TFRC, PIKFYVE, FOXO1, PKN2, UBE3A, UGT1A5, POLR3E, M1AP, PPARG, NSUN4, IL2RA, PINK1, MRPL32, DAXX, RPL37, FLNC, HSD11B2, LZTS2, STX4, SGO1, FYN, SORD, CA2, ADCY10, DYNLL1, NDUFA5, HAP1, XRCC2, UQCRC1, DENND5A, PLAUR, PIK3R2, IFT54, HTR2C, GUCA1C, GTPBP4, ABHD3, MSX1, TRAF2, CAD, B4GALT1, CAPN10, EDN3, DLD, SLC16A1, ACR, SLC13A1, S100A12, SNTA1, NOTO, SYNPO, NUP50, POPDC1, MYBPH, RRM1, FCGR1A, SIN3B, BMPER, CSF2, SLC22A4, AQP4, REG3A, PRDM16, NFATC1, RORA, TOPORS, SULT1A4, TMBIM6, SFXN1, GABBR1, RPLP1, GRHL2, LEF1, SGCG, TATDN2, MRE11, AHCY, OR11H6, SRF, TAL1, AUTS2, SPAST, CCL13, CTTNBP2, DCPS, PDGFC, TSPO, LCE2A, LAG3, GNB1, OSMR, CDX2, GAL, MEN1, TPPP3, TLR7, CD4, HSD17B10, NFIC, ARF4, CALR, HTR7, RYBP, GRID2, PPP4R2, MST1R, ELOVL7, WNT2B, GLI2, DNM3, CDH1, FBXO7, RASGRP3, POGZ, NCKAP1L, DYNLT4, HNF4G, FGB, MYH7B, NOSIP, TGFA, MRPS18B, COL1A1, NR2F2, NBPF3, SMG6, HS6ST1, KIF23, ELOVL2, MDN1, PRIM1, NONO, RGS7, RBPJ, SYBU, LIPC, NDUFS3, SLC12A1, NFASC, FKBP1B, SNTG1, EPHA4, LDB1, MGLL, PGD, GPR119, SOD1, CALCR, ATP8B1, APOA1, PDE1B, GATA3, TNFRSF6B, HMGA1, KDM5C, ZNF143, SLC9A6, DNAH6, CTNNB1, LDHD, USP49, SYT16, ARID4A, ARPC1A, MSH2, SYS1, GRAMD4, TRDN, PCM1, PHB2, DLL4, AKAP4, ERN1, SLC5A7, IL6ST, MPP7, H3C13, ATP5MC2, ANAPC1, ATP8A2, NPRL3, CCR2, VAMP7, VGF, POLR3A, PDCD1, TCIM, ATP7A, PTPN2, NPPC, CEP104, ALKBH4, ASS1, ALDH2, IGSF5, IFITM3, EP300, MYOD1, MALT1, GHRL, NDUFB10, POTEF, PARVG, NUP133, ST14, GGT7, CACNB2, NUDT1, SFSWAP, RYR2, HSP90B1, OTULIN, PRKAR2A, PCID2, CLDN20, NXT1, IGF2, ACTA1, CBS, AP1S3, SEZ6, RBP4, SNAP47, WNT5B, IL9R, NR2E1, COL8A1, PCP4, CALM1, NEIL2, HSD17B4, STAT5B, BTG2, ANK2, FBXW7, GRM2, BCL3, CACNA1I, SLC39A14, ATG12, ST3GAL4, ACVRL1, GOT1, NRG1, BBS4, TAF1L, MBOAT1, LPCAT2, GUCY1A2, NT5C2, PTTG1IP, CDH9, FLOT2, NUP85, P2RX2, DUSP2, HSP90AB1, HSPA6, RRP36, RAB8A, TPCN1, DYNC1I2, NES, DCTN4, KCNE5, GNAI2, MNX1, BST2, POLR2G, RPL39, GBA1, PEX13, TNFRSF21, H2BC14, SLC18A2, CROT, RPL26, POU4F1, PIK3C2G, CHMP4A, MAP3K19, LRP4, SCN3A, APOD, CARTPT, FOXJ1, SLC15A4, PFN4, NPBWR2, PRKAB1, RBM15B, ICA1, MRPS31, PKD2, MT3, EP400, ESPN, CACNG4, SLC32A1, SERPINH1, NTF3, PRKAR1A, IL2RB, SNAI2, LRRC4C, SEMA3F, CD163, RANBP2, KNCN, CTLA4, CYP26C1, LY96, ORMDL2, MRPS6, FNTB, MLYCD, OCLN, WNT16, RTEL1, GAP43, PDK3, APP, AMFR, BUB3, GUK1, TMEM39B, DNAJA1, KLHL17, SFRP2, RBFOX2, HGF, SELENOS, BLM, TIMP1, DGCR8, MAPK14, UBB, SLC6A15, MYH2, CCND2, INTS13, AMH, CDC42, CTPS1, POLR2L, ATP5MGL, TGFBR1, CCKAR, DNA2, NACA, FAF1, IQGAP1, SKAP2, CSN2, GNA11, SYT10, CCNB1IP1, HCST, TAF7, SEMA3B, ZNF148, DICER1, GCNT3, DMP1, PSMB1, DPAGT1, CREBBP, DOCK2, GLUD2, BAZ2A, MAP2K2, ALPL, SCN5A, ATP6V1B2, TRIAP1, PCSK9, ANKRD27, NR3C1, EHHADH, THOC1, DIS3L2, PTGER3, SLC26A9, TBC1D5, TFDP1, PKIG, RPS6KA5, PARP1, TOB1, CALCA, KRT18, ITPKA, LCN12, OGFOD3, SLC8A2, RAB11B, TRIM54, PANK4, RNF212, ACSS1, CSNK1D, FGF7, RPS6KA4, PKD1L3, SLC25A16, SLC18A1, TLN1, DAB2, NOG, MED6, CSF1, RANGAP1, FGF6, DUSP1, LGI1, GALC, SMPD4, IFRD1, FN1, OR2H1, PATZ1, RTF1, UGT1A3, ODC1, LRP1, RPL34, IFNA17, HAUS5, ANO1, CEP290, H4C14, ACTC1, TBK1, CHD1L, MNS1, HLA-DRB1, KITLG, EDN2, HDAC6, FGF23, ARF1, FKBP4, DOCK1, FXR2, MLH1, SERPINE2, SLC30A8, TMED7, SFRP1, ZP3, H3C6, VAV1, RGS19, WIPI1, FOXP2, GRM6, CACNA1A, IL27, BOC, TOMM40L, ZNF354A, SLC25A13, ZEB2, CYP26B1, ADA, ANKZF1, XRCC5, MDH2, H2BC1, LIF, SRCIN1, HTR3B, MEIS1, ITGA3, TRADD, LLGL1, NMUR1, H2AC12, KRAS, APBA1, UPB1, SLC26A3, SNRPB2, SEC61A1, IRF4, TWF1, TAF9B, SAP30, DRD3, CTTN, RPL23A, CAPRIN1, SETD6, NODAL, RIPK2, GNPAT, RAD1, RETN, NSD1, SLC38A2, DNMT1, MYH8, SMC3, ZNF98, HILPDA, RPS23, NRG2, PAK5, NAGLU, WNT2, CLIP1, SCARA5, PLA2G4D, MAPK10, KYNU, APOA4, WNT10B, GH1, ANKRD2, NOL3, MYBPC3, PLEKHG2, CRY2, CARM1, LTA4H, KIFAP3, CX3CL1, TGFB1, GORASP1, OGT, C3AR1, SULT1A1, CD27, CAV2, KCNK16, NRP1, PTGIR, STX3, UGT2B17, ZNF830, ONECUT3, PROCR, HCK, OLR1, CXADR, PSMD2, CLDN5, FLT3, KHK, SGCA, BMPR1A, AGXT2, F2R, EPX, DACT1, PABPN1, NEDD4, ATP1A2, AP2S1, TP53, SMN1, HMOX1, SLC7A1, TRIB2, MYO10, GLT8D1, MUL1, STXBP1, CARD16, PDK4, MAP3K7, DISC1, SAMD8, AK1, DDB2, CCDC50, SEMA6A, FADS1, EHMT2, WNT5A, UBE2D3, KLHL27, CXCL8, B3GNT5, RDH10, IL36RN, KANK1, ROCK1, ROBO2, HRC, CSK, ANO9, ADH7, UBE2D1, HMBS, OPRK1, DIABLO, HRH1, ZBTB4, PPP1R14A, MAP1LC3C, KCNK2, VAMP2, DSCAML1, TNFSF13, SLC38A7, ANOS1, SUPT3H, PAX7, BAMBI, PREX1, RETREG1, ITGA10, TNRC6A, TXNRD2, PTH, PIK3R3, EMP2, YWHAH, NUP188, PDE4D, DST, PTPN22, LPCAT3, MARCKS, CYP8B1, TAF1, CDKN2C, TTC21B, KIF18A, RCL1, KLRC4-KLRK1, NF1, STK3, CCNE2, NCALD, ANKRD1, OFD1, MASTL, BAG6, CETN2, IFIT2, FLYWCH2, WNT3, ADCY9, PTPN11, GALK2, ZNF268, PTPA, TOB2, LCP2, OAZ2, DKKL1, COL11A2, MTOR, FOXC2, PRKAR1B, ATP5F1E, SRD5A1, ACVR2B, DNMT3B, ARRB2, CD276, CHRD, RFC2, SUPT7L, SLC9A3, SYTL1, ROCK2, ANAPC13, SUSD4, BRSK2, ADAMTS16, ATP13A5, HSPA5, LAMTOR1, CCR7, OR5A2, RPL22, SFTPD, IRS1, RGPD2, ANXA4, TENM4, NPR3, SHTN1, MVD, S100A6, CCN6, LIG3, PPP2R1B, APEX1, HERC2, GSTO1, NAA50, AIF1, ATP6V0D1, ANXA5, RECK, COPB2, RABEP1, TAF1A, EPB41L3, ITSN1, CDK2, INPP5E, ADAMTSL1, PBX3, CCN2, ALDH3A1, NCAN, SMAD5, CPE, ATG16L1, MYF5, HIF1A, TGFBR3, H2BC3, HEG1, PDCD6, ITGB3, PSMB4, DSG2, CH25H, ATM, SPI1, ABR, PLA2G2C, MTHFD1, F3, SMC1A, RUVBL1, NPY, PSAT1, CSPG4, STK26, ACVR1B, WNT7B, RPL8, ATP5PF, PGM5, ANGPTL3, SYK, SOD2, CITED2, PAX8, ARL13B, RAET1E, MINK1, JUP, CHCHD6, STUB1, CDK1, TXK, EXO1, FUZ, CAMK4, RAB7A, CDSN, CD83, HK1, ACOT11, AKAP6, POU3F2, CITED1, SMAD4, RGS9, MOCS3, KCNIP1, HMGB2, DSC2, POLA1, CLN5, GTF2F2, JMY, AVPR2, UTP14A, KCNG1, FCER2, GRAP2, PACRG, SPEN, FABP3, FER, CDC73, PLA2G5, EFS, TMC1, TUBB4B, ITGB1BP1, SLC26A7, SYNDIG1, WDR35, PPP1R3B, LYN, PSMC4, APOE, CHRNE, TNFRSF1A, ACKR3, DMTN, SPCS3, ADORA1, ANAPC15, TMOD1, DHRS3, PLA2G2A, ITGB5, CR1, HNF4A, ARAF, SLC6A1, PIGN, NRAS, LIPJ, CSRNP2, OPRPN, F8, TNC, SHROOM2, KANSL2, AGT, ZKSCAN3, PSMC2, SLC26A11, SCN9A, TNFRSF10C, SRI, P2RY4, FOXD1, CPLX2, IRF3, RFC1, SOX4, TH, PSMF1, USP26, ACSL1, TNFSF12, IFNA21, FZD3, ACTR3, FFAR2, TIRAP, WWP2, ADRA1D, CSF1R, FOLR1, TAB2, GRN, WNT7A, STX8, CXCL10, ATG14, FGF1, HHIP, ZFPM2, SYT7, HHEX, MARK4, BECN1, ACE2, WEE1, AMIGO1, MID1, HYAL3, PGLYRP4, CDKN2B, KYAT1, KDM1A, CHST8, PBLD, PTPN6, GNL3L, IFNA6, RHEB, ANKRD28, GSPT1, GABRA3, WNT11, CDH5, BLOC1S6, CTSH, H2BC9, PABPC1, INPP5K, ATP5IF1, POLR2K, CENPC, ADSS1, POLE2, DOCK11, GPLD1, TIGAR, PLD2, ABCA12, FOSL2, CDY2A, ENDOG, PTPRJ, GRIN1, ARL2BP, ALDH3A2, GATA6, CACNA1C, NEFL, RPS6KA1, ELOVL4, CNOT11, PPARA, RASA1, CNOT6, IL1B, CLIP3, KLHL3, INPPL1, OVOL1, ECSIT, KIF3C, RPS27, SRSF2, SLC22A2, INSIG2, NUP62, GIPC1, BRD4, NME4, PROM1, TERF1, SYT17, NECTIN2, TMPRSS7, OTX1, ARIH2, POLR1G, SERPINE1, SFN, LOXL4, LAMA3, KEAP1, PSME1, PLBD1, NKX2-5, ERCC4, MECP2, H2AC7, TBX21, CYP39A1, EXOSC6, NKX6-1, ANK3, PTGFR, HSPA1B, FGFR1, ARNT, TMED2, PTK6, SLIT2, UBE2L6, TGFBR2, RET, ADCY6, ABL1, SFRP4, SPRR3, PAX4, SKP2, GCG, NFKB2, AP1G2, MLST8, H3C2, TRIM62, CD40, HVCN1, PIAS3, PLA2G4F, PROX2, VRK2, EIF3G, EPS15, CCT8, CSNK1A1, TACR1, TIAM2, COL7A1, KRT77, PDHB, PIAS2, CHD2, DPH6, BMP5, CHMP2A, IL1RAPL1, HEBP2, LAMP3, GLRA1, BIRC2, TIMM17A, PFN2, EFNA3, BLNK, HESX1, OVOL2, COL16A1, E2F7, PLA2G15, SIX3, HES5, BCL2L1, EIF5, FABP5, LAMC1, MSC, DDX20, IZUMO1R, ACSL4, SMAD1, BHLHA15, WIPF1, RFLNB, BACC1, ASH2L, CD3E, SMARCA2, PDE9A, LIPK, SCRIB, MAP3K14, IL15, PSMC5, MCM10, STAR, PDGFA, LEO1, ITGA4, ORC1, ANO8, CCSAP, GDF3, BMP15, PURB, AGER, EDNRA, RUVBL2, GNAQ, MPZ, OAZ1, SOX2, ATP5MK, DOC2B, PCBD1, PLK2, CLCF1, SMO, PIK3CA, PNLIP, EPM2A, YWHAZ, CDC23, NELFE, UBC, CLGN, ABI2, P2RX7, ME1, ADAMTS18, GHR, XCL1, MRPL11, CST6, GOLGA4, MIXL1, VPS11, ITPR2, HOMER1, PSMD3, ARHGEF4, GBP5, AREG, MIDN, NLGN3, GPX1, IL17B, ADAM22, VEGFA, RPS15, MUC16, EYA1, CSNK1G2, RRAGA, MYCN, ASPH, IL12RB1, LRRC10, PIGW, DNAJB4, DLX5, NDE1, JAK2, LPIN1, OPN1SW, SERPINB1, PDGFRA, MAPT, PHF20, RUNX2, KDM6B, HSPA1A, PBXIP1, VPS4A, CUL4A, FBL, CHEK2, NPNT, ADIPOQ, WBP2, MDM2, IDH3A, PARP11, ERCC3, DCXR, ATP6V0D2, EPHA7, CELSR1, PDE5A, ZNF207, GCDH, BRCA1, GCK, HLA-DRB4, ATP6V1E1, SCX, RBM11, BCCIP, CHD7, AGAP2, CRHR2, FUT3, SLC17A8, PITPNM1, PRELID3A, ADAM8, TESK1, N4BP1, AKR7A2, RUFY3, MMACHC, IFNB1, PIGA, GTF2B, PAXBP1, SOHLH1, TAF4B, TSGA10, CAP1, EVL, UBR1, UGT2A3, SNPH, UBR5, BGLAP, BCL6, PORCN, TBXT, NEDD4L, DSCAM, VCAM1, NOX4, MAFF, PEX5, RBCK1, MTHFR, RPL18A, CCL15, CHD8, PPP1R12A, PTK2, ATP6V1D, TRPV4, DRD1, ALS2, TGFB2, SMAD2, ANGPTL4, CCNC, SRPRB, PFKP, CHRNA2, CENPA, MRTO4, CNOT3, PPID, CNTRL, IRAK2, NR1D1, PRXL2A, NDUFC1, METTL25, GCNT7, PRKCD, SNAP23, GABRG2, SNCA, RAP1A, ELK3, PSMD5, EEF2, NKX2-8, DOLPP1, BDKRB1, MT1E, PDE11A, KMT5C, NSF, SYT14, RIGI, ZNF345, PTGES2, CEBPG, MARK2, MTMR6, NPY1R, AKR1C1, LSM4, MSTN, PRIM2, PRKG1, PYGM, ATF3, SLC5A6, DPYSL2, FOXF1, KPNA1, FGD3, F2RL1, ACACB, FOXH1, FGF17, PDGFB, ST3GAL1, ERO1A, BUB1B, H4C11, FAS, SORBS1, CRK, PIK3R5, SH3YL1, MAD1L1, TENM2, SPINK1, NPY2R, CD24, LRRTM3, DUSP8, PIM2, ATP6V1B1, FDXACB1, PTEN, NKX2-2, NDUFA8, IFNA10, MRPL20, IL18R1, ATP1B3, DAPK1, ELMO2, PTPRK, RHCE, CHD9, GBX2, TREM2, CRABP1, ITGB1BP2, EIF3F, SYNE4, JUNB, H4C8, CCDC8, KDM2B, GAL3ST4, MMP14, STEAP2, GGT5, SOX11, KCNJ6, EEF2K, RIC3, NHERF1, UQCRC2, PPARGC1A, SCYL1, NEURL1, KDM2A, PMAIP1, SMAD3, PI4K2A, ARHGEF7, PSMB2, KAT2B, PIK3R1, PLCB4, SYTL4, SCNN1A, H2BC15, CTNNBIP1, IFNG, SRA1, SLC12A7, GALNT9, DUSP5, SLC24A1, SERPINF1, ADCY2, ADGRL1, NMB, NLRP3, PRTN3, ATP8A1, TOP2A, KIF2B, BIRC5, MAP2K3, ACTB, PRCP, TRIB1, EOMES, PLA2G2D, HLA-DRB3, TLR2, EPYC, CHMP5, VLDLR, ATP9B, IL10, HRAS, DLG5, NRDC, BDH1, ADGRE2, P3H2, CLDN7, GLI3, APOA2, TIPIN, CASP2, RALA, DHX34, COPS4, LGMN, L1CAM, TEN1, CST5, AAAS, KIT, DHCR7, SRSF9, ABCB4, RHOF, SUV39H1, SLAMF1, OR1N2, CHPT1, TMED9, BMP6, KRT3, PPP3CB, OR51L1, SYNJ1, UCN, PPARGC1B, TLL2, BET1, NDUFB4, ALDH7A1, LRRC24, JUND, OGFOD1, PHYKPL, PTGR1, CPSF3, RBBP4, GABRA5, PSMC6, CCT5, CBX2, RSAD2, PSMD14, MAD2L1, SNAPIN, SLAIN2, ATP6V0E1, CCR1, GSK3B, GCLM, PGLYRP3, AP3D1, H2AC8, SLC39A3, OSR2, PEX26, ADCY5, LRTM1, CAPN1, DZIP1L, ARID3A, FGFR2, OR10AC1, FMN1, POU2F1, SEMA4A, LRP2, PLXNA3, CHRNB3, STAU1, NTRK2, PBK, PRKACA, MIP, KCNH8, TMT1B, DDX25, TNFRSF19, RELA, DRD5, HPN, ICAM1, EIF2S1, SHH, TCF21, TMEM102, EZH2, EXOSC3, DCN, NEK6, PPP1R15A, TMEM120B, PPP3R1, RPS27L, LRRC17, TXN2, EQTN, NDC80, VCP, GREM1, STX16, DEFA1, SELP, CACNA1B, CLASP2, ITGAE, CDKN1A, CDC40, TAAR6, KIF15, WEE2, KCNAB2, ITGA6, MAPRE1, SLC22A1, GNA13, APOBEC3F, IFNL1, TP63, CYP11B2, LAMTOR5, POLR2F, CHGA, AKR7L, ITGAV, GCGR, MYOC, GALE, HYAL2, BMP7, HSPG2, FMR1, CLDN9, SS18L1, SHC1, B3GNT2, ERLIN2, SLC25A14, PDE7A, PRKCE, IFNA8, PSMC3, PRLHR, EIF2AK4, CRH, MGRN1, MARVELD3, LRRK2, ITGA2, OS9, SLC7A7, TCF15, NDUFA9, IDNK, AGRN, PI4KA, DNAJC6, LRRC49, RPL13, FSCN2, PGAP3, ERC1, TRPM7, DMD, SCNN1G, PSMB11, PELI2, PRKAA1, RPA3, RPL32, DLST, SASH1, FOXP3, IFITM1, CNR2, BAIAP2, NDUFS6, ACOX1, FOXB1, GTF2H4, CD96, HAO2, TULP3, CCL3, TCIRG1, CACNA2D4, ANAPC2, SETD7, RAB14, CHERP, HCRT, RGS12, SYNGR3, APOBEC1, AURKA, PIK3CG, ALDH6A1, MCEE, IGLL1, HDAC5, CADPS2, TFAP4, LAMA5, HLA-A, IPMK, TGFB1I1, SASH3, ETFBKMT, RPS6KB1, KDSR, CLSTN2, NPAS4, WASHC1, HTR1E, RPS27A, SP1, AGAP6, PSMA6, CCNE1, GIGYF2, CSPG5, COL4A2, GAB1, ISL2, SGO2, DERL1, EXD2, PAQR3, ATP7B, PLXNB3, BRAF, GFPT1, RAB3B, TBC1D7, SIRT1, ISCA2, PPM1A
Column: pone.0200003.s006.txt--ALDOA

Paper: PMC6049916 (part 14 of 145)
